Paper: PMC10326020 (part 5 of 7)
Gene lists read by software from the paper's tables and supplementary files (Rummagene). Names were converted to human gene symbols, whatever the organism studied; row order is not kept.

Column: 41467_2023_39729_MOESM11_ESM.xlsx-SupplementaryData8-TGFB_associations3
Caption: similar ligands. We ranked the nodes of the TGFβ1 and BMP2 IANs (Supplementary Data **8,**)  Supplementary Data 8
Genes (2478): A2ML1 A4GALT AADAT AARS1 ABCA12 ABCB6 ABCC2 ABCC3 ABCD1 ABCG1 ABHD16A ABHD17C ABHD4 ABHD5 ABI3BP ABLIM1 ABLIM2 ABLIM3 ABR ABTB2 ABTB3 ACAT2 ACE2 ACER3 ACKR3 ACKR4 ACLY ACOD1 ACOT11 ACOT7 ACOT9 ACOX2 ACP2 ACP3 ACSF2 ACSL4 ACSL5 ACTB ACTG1 ACTN1 ADAM12 ADAM19 ADAM8 ADAMTS1 ADAMTS15 ADAMTS6 ADAMTSL4 ADAR ADCY7 ADGRA3 ADGRE2 ADGRE5 ADGRF1 ADGRF4 ADGRG1 ADGRL2 ADIRF ADM ADM2 ADORA2B ADRB2 ADSS1 AFAP1L1 AFAP1L2 AHNAK2 AIM2 AKAP12 AKIP1 AKR1B10 AKR1B15 AKR1C1 AKR1C2 AKR1C3 ALDH1A2 ALDH1A3 ALDH1B1 ALDH1L2 ALDH3A1 ALDH3A2 ALDH3B1 ALDH3B2 ALDH6A1 ALDOC ALOX12B ALOX15B ALOX5AP ALOXE3 ALPK1 ALPP ALYREF AMD1 AMIGO2 AMOTL2 AMTN AMY2B ANG ANGPT1 ANGPTL4 ANK2 ANKRD2 ANKS1B ANLN ANO4 ANP32E ANPEP ANTXR2 ANXA3 ANXA5 ANXA6 ANXA8 ANXA8L1 AOPEP AOX1 AP1S3 AP5B1 APBB2 APBB3 APCDD1 APOBEC3B APOBEC3G APOL1 APOL2 APOL3 APOL4 AQP3 AQP9 AREG ARF4 ARG2 ARHGAP11A ARHGAP22 ARHGAP26 ARHGAP29 ARHGDIB ARHGEF10 ARHGEF18 ARHGEF37 ARHGEF39 ARHGEF4 ARHGEF40 ARID5A ARID5B ARL4A ARL4C ARL4D ARRDC2 ARRDC3 ARRDC4 ARSI ART3 ASAP3 ASF1B ASNS ASPG ASPHD2 ASPM ASS1 ATAD2 ATAD3B ATAD5 ATF3 ATG9B ATOH8 ATOSA ATOSB ATP10B ATP13A3 ATP1A1 ATP1B1 ATP2B4 ATP6V0A4 ATP6V0E2 ATP6V1B1 ATP8A2 ATP8B2 AUNIP AURKA AURKB AVPI1 AXL AZGP1 B3GALNT1 B3GNT2 B3GNT3 B3GNT8 B4GALNT1 B4GALT6 BACH1 BAG1 BAK1 BAMBI BARD1 BASP1 BATF2 BATF3 BBC3 BBOX1 BCAN BCAP29 BCAR3 BCKDHA BCL11A BCL2L1 BCL2L11 BCL2L12 BCL2L14 BCL3 BCL6 BDH1 BDKRB1 BDKRB2 BEST2 BHLHE40 BHLHE41 BICDL1 BICDL2 BIN1 BIRC3 BIRC5 BKGD BLACAT1 BLM BLNK BLTP3A BLVRB BMAL1 BMAL2 BMERB1 BMP2 BMP6 BNIP3 BORA BPGM BRCA1 BRCA2 BRI3BP BRIP1 BST2 BTC BTG1 BTG2 BTN2A2 BTN3A1 BTN3A2 BTN3A3 BUB1 BUB1B C11orf24 C11orf91 C18orf54 C1QTNF6 C1RL C1S C1orf116 C1orf21 C1orf210 C2 C20orf141 C3 C4A C4B C4orf36 C4orf46 C5AR1 C5AR2 C5orf46 CA11 CA12 CA2 CA9 CACFD1 CACNA2D3 CACYBP CALCOCO1 CALCOCO2 CALHM2 CALM3 CALML3 CALML5 CALR CALU CAMK2B CAMK2D CAMK2N1 CAMKK1 CAMLG CAND2 CAP1 CAP2 CAPN2 CAPN3 CAPRIN2 CARD10 CARD16 CARHSP1 CASP1 CASP10 CASP4 CASP7 CASP8 CASTOR1 CAVIN1 CAVIN2 CAVIN3 CBR3 CBS CBX4 CCBE1 CCDC107 CCDC134 CCDC150 CCDC18 CCDC33 CCDC68 CCDC69 CCDC71L CCDC80 CCDC9B CCL2 CCL20 CCN1 CCN2 CCN5 CCNA1 CCNA2 CCNB1 CCNB2 CCND1 CCNE1 CCNE2 CCNF CCNJL CCNP CCPG1 CD14 CD164L2 CD24 CD274 CD276 CD36 CD40 CD47 CD53 CD55 CD68 CD7 CD70 CD74 CD82 CD9 CDA CDC20 CDC25A CDC25B CDC25C CDC42BPG CDC42EP2 CDC45 CDC6 CDC7 CDCA2 CDCA3 CDCA4 CDCA5 CDCA7 CDCA8 CDCP1 CDH1 CDH13 CDH16 CDH2 CDH4 CDK1 CDK14 CDK18 CDK2 CDKN1C CDKN2D CDKN3 CDR2 CDR2L CDSN CDT1 CEACAM1 CEBPD CEL CELSR2 CENPA CENPE CENPF CENPH CENPI CENPK CENPL CENPM CENPN CENPO CENPP CENPS-CORT CENPU CENPV CENPW CENPX CEP55 CEP57L1 CEP78 CERCAM CERK CES1 CES2 CES4A CFAP251 CFAP61 CFB CFH CFI CFL1 CGAS CGB5 CGB8 CHAC1 CHAF1A CHAF1B CHCHD10 CHEK2 CHI3L1 CHI3L2 CHN1 CHORDC1 CHRD CHRNA5 CHRNA9 CHRNB1 CHST11 CHST15 CHST2 CHTF18 CIART CIITA CIMAP1B CIP2A CIPC CISH CIT CITED2 CITED4 CKAP2 CKB CKLF CKS1B CKS2 CLCA2 CLCA4 CLDN1 CLDN4 CLDN7 CLEC12B CLEC2B CLIC1 CLIC3 CLMB CLMN CLMP CLSPN CLU CMKLR2 CMPK2 CMTM3 CMTM7 CNDP2 CNFN CNN2 CNN3 CNTNAP1 COBL COL12A1 COL1A1 COL27A1 COL28A1 COL2A1 COL4A1 COL4A2 COL6A1 COL6A3 COL7A1 COL8A1 COQ8A CORO1A CORO2B CORO6 COXFA4L3 CPA4 CPAP CPE CPNE2 CRABP2 CRAT CRCT1 CREB3 CREB3L2 CREB5 CREBRF CREG1 CREG2 CRIP2 CRLF1 CRY1 CRYAB CRYBG2 CSAG3 CSE1L CSF1 CSF1R CSF3 CSGALNACT1 CSRNP1 CSRP1 CSRP2 CST6 CTNNAL1 CTPS1 CTSB CTSC CTSD CTSF CTSH CTSL CTSO CTSS CTSV CXADR CXCL1 CXCL10 CXCL17 CXCL2 CXCL3 CXCL8 CXCL9 CXCR1 CXCR4 CYB5D2 CYBRD1 CYFIP2 CYLD CYP1A1 CYP21A2 CYP27B1 CYP39A1 CYP3A5 CYP4B1 CYP4F11 CYP4F12 CYP4F3 CYP4V2 CYP51A1 CYRIA CYSRT1 CYTH1 D2HGDH DAAM1 DAB2 DAPK2 DAPK3 DAPL1 DAPP1 DAW1 DBF4 DBF4B DBNDD2 DBP DCAKD DCBLD2 DCK DCLRE1B DCN DCST2 DDAH1 DDAH2 DDIAS DDIT3 DDIT4 DDR1 DDR2 DDX11 DDX39A DDX60 DDX60L DEFB1 DEFB131B DENND1A DENND1C DENND3 DENND5A DEPDC1 DEPDC1B DEPTOR DEXI DGAT2 DGKG DGKI DGLUCY DHCR7 DHFR DHRS13 DHRS2 DHRS3 DHRS9 DHX37 DHX58 DIAPH3 DIO2 DIXDC1 DKK1 DLC1 DLG5 DLGAP5 DLL1 DLX1 DLX2 DLX3 DMBT1 DMGDH DNA2 DNAJA1 DNAJB2 DNAJB5 DNAJC12 DNAJC4 DNAJC9 DNER DNMT1 DOC2A DOCK10 DOCK2 DOHH DOK4 DOK7 DONSON DPYD DPYSL3 DQX1 DRAM1 DSC2 DSC3 DSCC1 DSG3 DSN1 DSP DST DTL DTX3L DTYMK DUOXA1 DUSP10 DUSP2 DUSP23 DUSP4 DUSP5 DUSP6 DUSP8 DYRK1B DYRK4 E2F1 E2F8 EBP ECM2 ECSCR ECT2 EDARADD EDN1 EDN2 EEIG1 EFEMP1 EFNA1 EFNA3 EFNB2 EFNB3 EGLN3 EGR1 EGR3 EHD1 EHF EIF2AK2 EIF4A2 EIF4B EIF4EBP3 EIF5A2 ELF3 ELFN2 ELL2 ELL3 ELOVL4 EME1 EML1 EMP1 EMP3 ENC1 ENG ENKUR ENTPD2 ENTPD3 EPAS1 EPB41L1 EPB41L2 EPB41L4A EPCAM EPGN EPHA2 EPHB2 EPHB3 EPHB6 EPHX1 EPHX4 EPN3 EPOP EPPK1 EPS8 ERAP1 ERBB3 ERCC6L EREG ERI1 ERMAP ERRFI1 ERVMER34-1 ESCO2 ESPL1 ESPN ETNK2 ETS1 ETS2 ETV1 ETV4 ETV5 ETV7 EVA1A EVI2A EVI2B EVPLL EXO1 EXOC3L1 EXOC6 EXOSC5 EXOSC8 EXOSC9 EZH2 F12 F2R F3 F5 FADS1 FADS2 FADS3 FAM107B FAM110C FAM111A FAM111B FAM114A1 FAM167A FAM167B FAM171A1 FAM20A FAM20C FAM220A FAM241B FAM25A FAM25C FAM43A FAM78B FAM81A FANCA FANCB FANCD2 FANCG FANCI FAP FAT2 FAXDC2 FBLIM1 FBLN1 FBLN5 FBN1 FBXL16 FBXO2 FBXO32 FBXO5 FBXO6 FCGR2A FDCSP FDFT1 FDPS FEN1 FERMT1 FGD6 FGF1 FGF13 FGF2 FGF5 FGFBP1 FGFR3 FHL2 FHOD1 FHOD3 FIGNL1 FIRRM FJX1 FKBP5 FLI1 FLNA FLNB FLOT2 FLRT2 FLRT3 FLT3LG FLVCR2 FMC1 FMN2 FMNL1 FN1 FNDC3B FNDC4 FOLR1 FOLR3 FOS FOSL1 FOSL2 FOXA1 FOXM1 FOXN1 FOXO1 FOXQ1 FRMD3 FRMD6 FSCN1 FST FSTL1 FSTL3 FTH1 FTL FUS FUZ FXYD3 FXYD5 FYB1 FYN FZD8 GABARAPL1 GABRA2 GABRE GADD45A GADD45B GALNT10 GALNT14 GALNT15 GALNT2 GALNT6 GAMT GAREM1 GARS1 GAS1 GAS2L3 GAS6 GBP1 GBP2 GBP3 GBP4 GBP5 GBP6 GCA GCH1 GCLC GCNT1 GCNT3 GDF11 GDF15 GDPD3 GDPD5 GEMIN4 GEN1 GFAP GFPT2 GGT5 GHR GIMAP2 GINS1 GINS2 GINS3 GINS4 GJA5 GJB2 GJC1 GK GLA GLCCI1 GLDC GLIPR1 GLS2 GLUD1 GLUL GMNN GMPPB GMPR GNA15 GNG11 GNG4 GNPNAT1 GOLM1 GPAM GPAT3 GPC6 GPD2 GPM6A GPM6B GPNMB GPR141 GPR155 GPR15LG GPR161 GPR39 GPR68 GPRC5A GPRC5C GPT GPT2 GPX2 GPX4 GRAMD1B GRAMD2A GRAMD2B GRAMD4 GRB14 GRB7 GREB1 GREB1L GRHL1 GRHL3 GRINA GSAP GSDMC GSDMD GSN GSTA4 GSTK1 GSTO1 GTSE1 H1-0 H1-2 H2AC25 H2AC6 H2AX H2AZ1 H2BC12 H2BC21 H2BC5 H3C14 H3C15 H3C6 H4C14 H4C15 H4C8 HACD3 HADHB HAGHL HAPLN3 HAS3 HASPIN HAT1 HAUS7 HAUS8 HBEGF HBP1 HCFC1R1 HDAC5 HDAC9 HEG1 HELLS HELZ2 HERC6 HERPUD1 HES1 HES2 HEXIM2 HEY1 HIP1 HJURP HK2 HLA-A HLA-B HLA-DMA HLA-DMB HLA-DOA HLA-DOB HLA-DPA1 HLA-DPB1 HLA-DQA1 HLA-DQA2 HLA-DQB1 HLA-DQB2 HLA-DRA HLA-DRB1 HLA-DRB5 HLA-E HLA-F HMGA1 HMGA2 HMGB2 HMGB3 HMGCS1 HMGN2 HMGN5 HMMR HMOX1 HNRNPA3 HOMER2 HOXA5 HOXC13 HP HPDL HPGD HPRT1 HR HRH1 HS3ST3A1 HSD11B1 HSD11B1L HSD11B2 HSD17B2 HSD3B7 HSF2BP HSF4 HSH2D HSP90AA1 HSPA1A HSPA8 HSPB1 HSPB8 HSPE1 HSPG2 HYI ICAM1 ICAM4 ICAM5 ID1 ID2 ID3 IDI1 IDO1 IDUA IER2 IER3 IFFO2 IFI16 IFI27 IFI30 IFI35 IFI44 IFI44L IFI6 IFIH1 IFIT1 IFIT2 IFIT3 IFIT5 IFITM1 IFITM10 IFITM2 IFITM3 IFNAR2 IFNGR1 IFNLR1 IFT38 IGBP1 IGF1R IGFBP3 IGFBP6 IGFBP7 IGFL1 IGFL2 IGFL3 IGSF3 IGSF9 IGSF9B IKBIP IL11 IL12RB1 IL13RA1 IL15 IL15RA IL17RC IL17RE IL18 IL18BP IL18R1 IL1A IL1B IL1R1 IL1R2 IL1RAP IL1RAPL2 IL20RA IL20RB IL23A IL24 IL27RA IL31RA IL32 IL33 IL33R IL4R IL6 IL6R IL7 IL7R ILK IMPA2 IMPDH1 INAVA INCENP INHBA INHBE INO80C INPP4B INPP5D INSC INSIG1 INSYN2B IP6K3 IQCJ-SCHIP1 IQGAP2 IQGAP3 IRF1 IRF2 IRF2BPL IRF6 IRF7 IRF9 IRX3 IRX5 ISG15 ISG20 ITGA1 ITGA10 ITGA2 ITGA3 ITGA5 ITGA6 ITGAV ITGB2 ITGB3 ITGB5 ITK ITPK1 IVL IVNS1ABP JAG1 JAK2 JDP2 JMJD6 JMY JPT1 JRK JUN JUNB JUP KANK4 KCNIP3 KCNJ15 KCNK15 KCNK5 KCNMB4 KCNQ3 KCTD11 KCTD14 KCTD15 KDELR3 KHDRBS3 KHK KIAA0040 KIAA0513 KIF11 KIF14 KIF15 KIF18A KIF18B KIF20A KIF20B KIF21B KIF23 KIF2C KIF3C KIF4A KIFC1 KIFC3 KIRREL1 KLC3 KLC4 KLF11 KLF4 KLF6 KLHDC4 KLHDC7B KLHDC8B KLHL24 KLHL25 KLHL38 KLK10 KLK5 KNL1 KNSTRN KNTC1 KPNA2 KRT1 KRT10 KRT13 KRT14 KRT15 KRT16 KRT17 KRT18 KRT4 KRT6A KRT6B KRT6C KRT7 KRT78 KRT8 KRT80 KRT81 KRT85 KRT86 KRTDAP KSR1 KYNU L1CAM LAD1 LAMA3 LAMB1 LAMB2 LAMB3 LAMB4 LAMC2 LAMP3 LAP3 LAPTM5 LARGE2 LARP6 LAT2 LBH LBR LCAT LCE3D LCE3E LCN2 LCP1 LDHA LDLR LEF1 LETM2 LETMD1 LFNG LGALS1 LGALS3BP LGALS7B LGALS9 LGMN LHFPL6 LIF LIFR LIG1 LIMA1 LIMCH1 LIN7B LIPG LMCD1 LMNB1 LMNB2 LMO4 LMO7 LOC102723553 LOC128706666 LOX LOXL2 LPAR5 LPAR6 LPCAT1 LPXN LRAT LRATD1 LRATD2 LRCH2 LRG1 LRP1 LRP3 LRP8 LRR1 LRRC59 LRRK1 LRRK2 LSM6 LTB4R LTBP1 LTBP2 LTBP3 LTBP4 LTC4S LURAP1L LY6D LY6E LY6G6C LY6K LY96 LYAR LYLDT1 LYPD3 LYPD5 LYRM9 LZTS3 MACROD1 MAD2L1 MAF MAFB MAGED1 MAGED2 MAGOHB MAL2 MALL MAN1A1 MANF MAOA MAP1B MAP2 MAP2K3 MAP3K5 MAP3K7CL MAP3K8 MAP3K9 MAP4K4 MAP7D2 MAPK13 MAPRE3 MARCKSL1 MARCO MASTL MATN3 MB21D2 MBOAT2 MCAM MCF2 MCL1 MCM10 MCM2 MCM3 MCM4 MCM5 MCM6 MCM7 MCM8 MCTP1 MCUB MDFI MDGA1 MDK MED24 MEFV MEGF6 MELK MELTF MEP1B METRN METTL9 MFAP5 MFGE8 MGLL MICAL1 MICAL2 MICB MILR1 MIOS MIS18A MISP MITF MKI67 MKNK2 MLKL MLLT11 MMD MME MMP1 MMP10 MMP14 MMP19 MMP2 MMP25 MMP28 MMP9 MND1 MOB3B MOB3C MOCOS MOV10 MPRIP MPZL2 MR1 MRAS MRC2 MREG MRGPRX3 MROH6 MSANTD3 MSH2 MSH6 MSLN MSMO1 MSN MSRB1 MSRB3 MST1 MST1R MT1E MT1F MT1X MT2A MTBP MTFR1L MTFR2 MTHFD2 MTHFD2L MTHFR MTSS1 MTURN MUC1 MUC21 MUCL1 MVD MVP MX1 MXD3 MXI1 MXRA8 MYADM MYBL1 MYBL2 MYD88 MYEOV MYH15 MYH9 MYL7 MYL9 MYO10 MYO1B MYO7B MYORG MYOT NABP1 NAGK NALCN NAMPT NASP NAV1 NAV3 NBPF20 NCAPD2 NCAPD3 NCAPG NCAPG2 NCAPH NCAPH2 NCCRP1 NCEH1 NCF2 NCOA7 NDC1 NDC80 NDRG1 NDUFC2-KCTD14 NECTIN1 NECTIN4 NEDD4L NEDD9 NEIL1 NEIL3 NEK2 NEMP1 NEMP2 NEURL1B NEXN NFASC NFE2 NFE2L1 NFIL3 NFKBIZ NGEF NHERF2 NIBAN2 NIPAL4 NKPD1 NKX3-1 NLGN2 NLRC5 NLRP1 NLRP3 NMI NMU NNMT NOCT NOL4L NOTCH1 NOTCH3 NOXA1 NPM3 NR1D1 NR1D2 NR1H3 NREP NRG1 NRGN NRIP3 NRP1 NRP2 NSD2 NSG1 NT5C3A NT5DC2 NTN4 NTSR1 NUAK1 NUAK2 NUB1 NUDCD1 NUDT1 NUDT15 NUF2 NUP107 NUP85 NUP93 NUPR1 NUSAP1 OAS1 OAS2 OAS3 OASL OCIAD2 OCLN ODAPH ODC1 ODF2 OGFR OGFRL1 OIP5 OLAH OLFM4 OLR1 OPLAH OPN3 OPTN OR2A7 ORAI2 ORAI3 ORC1 ORC6 ORMDL2 OSBP2 OSBPL7 OSMR OVGP1 OVOL1 P2RX4 P2RX7 P2RY2 P3H2 P4HA2 P4HA3 P4HTM PAK3 PALLD PALMD PANX1 PAPLN PAPSS2 PAQR4 PAQR5 PAQR6 PAQR7 PARD3 PARP10 PARP12 PARP14 PARP2 PARP3 PARPBP PBK PBX1 PBXIP1 PC PCBP3 PCDH1 PCDH7 PCDHB14 PCDHGA10 PCED1B PCGF5 PCK2 PCLAF PCNA PCSK1 PDCD4 PDGFA PDGFB PDGFC PDK2 PDK4 PDLIM2 PDLIM7 PDP1 PDPN PDSS1 PDXK PDZK1 PDZK1IP1 PEA15 PEAR1 PEG10 PERP PFAS PFKFB3 PGBD5 PGBDF PGCKA1 PGGHG PGLYRP3 PGM2L1 PGM3 PGP PHC2 PHF19 PHGDH PHLDA1 PHLDA2 PHLDB1 PHLDB3 PI3 PIERCE2 PIF1 PIK3C2B PIK3CD PIK3IP1 PIK3R3 PIM3 PIMREG PINK1 PIR PITPNC1 PITPNM3 PJA1 PKMYT1 PLA2G2A PLA2G4A PLA2G4E PLA2G4F PLA2G6 PLAAT2 PLAAT4 PLAC8 PLAT PLAU PLAUR PLCB4 PLCD1 PLCH2 PLD5 PLEK2 PLEKHA4 PLEKHA7 PLEKHG4 PLEKHO1 PLIN3 PLK1 PLK2 PLK3 PLK4 PLOD1 PLOD2 PLPP4 PLPPR2 PLSCR1 PLSCR3 PLSCR4 PLXDC2 PLXNA2 PLXNB1 PMAIP1 PMEPA1 PML PMP22 PNLIPRP3 PNPLA2 PNRC1 POC1A PODNL1 PODXL POGLUT3 POLA1 POLA2 POLD1 POLD3 POLE2 POLM POLQ POLR1G POLR3G POLR3K PORCN POSTN PPARD PPARGC1B PPBP PPFIA3 PPFIA4 PPFIBP2 PPL PPM1L PPP1R14C PPP1R15A PPP1R3B PPP2R2B PPP2R2C PPP2R5B PRAG1 PRC1 PRDM1 PRDM8 PRICKLE2 PRIM1 PRIM2 PRKAG2 PRKCH PRODH PROM2 PROSER2 PRR11 PRR15 PRR15L PRR5L PRRX2 PRSS23 PRSS3 PRSS8 PRUNE2 PSAT1 PSCA PSD4 PSG4 PSMA4 PSMB10 PSMB8 PSMB9 PSMC3IP PSMD2 PSME1 PSME2 PSPH PSRC1 PTGES PTGS2 PTHLH PTN PTPN12 PTPRF PTPRK PTPRS PTPRU PTPRZ1 PTTG1 PXDC1 PXDN PXN PYGB PYGL PYHIN1 QSOX1 RAB26 RAB27A RAB27B RAB30 RAB31 RAB32 RAB38 RAB43 RAB4B RAB7B RABAC1 RACGAP1 RAD18 RAD51 RAD51AP1 RAD54B RAD54L RAET1E RAET1G RAET1L RAI14 RALB RALGPS2 RAMP1 RANBP1 RANGAP1 RAPGEF3 RAPGEFL1 RAPH1 RARRES1 RASGEF1B RASL11B RASSF5 RASSF7 RBBP8 RBCK1 RBL1 RBM47 RBMS2 RBP4 RCSD1 RDH10 REC8 RECQL4 RELB RELT RETREG1 RFC2 RFC3 RFC4 RFC5 RFTN1 RFX5 RGCC RGMA RGS2 RGS3 RHBDF1 RHBDF2 RHCG RHEBL1 RHOB RHOBTB2 RHOBTB3 RHOC RHOF RHOU RHOV RHPN1 RIBC2 RILP RIN2 RIPK2 RIPK4 RIPOR2 RMI2 RNASE1 RNASE4 RNASE7 RNASEH2A RNF114 RNF152 RNF19B RNF213 RNF24 ROBO4 ROR1 RORC ROS1 RPE65 RPGR RPS6KA2 RPS6KA4 RPS6KL1 RRAS RRBP1 RRM1 RRM2 RRP7A RSAD2 RSPO2 RTN1 RTN2 RTN4R RTN4RL1 RTP4 RUMY1 RUMY2 RUMY3 RUMY4 RUNX2 RUSC2 S100A10 S100A12 S100A2 S100A3 S100A7 S100A8 S100A9 S100P S1PR1 S1PR3 SAA1 SAA2 SAA2-SAA4 SACK1A SACK1D SACK1E SACK1G SAMD11 SAMD9 SAMD9L SAMHD1 SAMSN1 SAP30 SAPCD2 SAT1 SBNO2 SBSN SCD SCD5 SCEL SCG5 SCGB1A1 SCGB3A2 SCHIP1 SCML1 SCNN1B SCNN1G SCPEP1 SDCBP2 SDF2L1 SDR16C5 SDSL SEC24D SEC31B SEC61G SECTM1 SEL1L3 SELENBP1 SELENOM SELENOP SELPLG SEMA3A SEMA3C SEMA4B SEMA4C SEMA6A SEMA6D SEMA7A SEPTIN4 SEPTIN5 SEPTIN6 SERINC2 SERPINA3 SERPINA5 SERPINB1 SERPINB13 SERPINB2 SERPINB3 SERPINB4 SERPINB5 SERPINB7 SERPINE1 SERPINE2 SERPINF1 SERPINF2 SERPING1 SERPINH1 SERTAD4 SESN1 SESN2 SFMBT2 SFN SFTPD SGK1 SGO1 SGO2 SGPP2 SH2B3 SH2D2A SH2D3A SH2D4A SH2D5 SH3BGRL3 SH3BP1 SH3BP2 SH3BP5 SH3KBP1 SH3RF2 SH3TC1 SH3TC2 SHCBP1 SHFL SHISA4 SIPA1L2 SIRPA SIX1 SKA1 SKA3 SKIL SKP2 SLAMF8 SLAMF9 SLC12A4 SLC12A7 SLC15A3 SLC16A13 SLC16A14 SLC16A2 SLC16A4 SLC16A5 SLC16A7 SLC19A1 SLC1A3 SLC1A4 SLC20A1 SLC22A23 SLC22A5 SLC25A15 SLC25A18 SLC25A19 SLC25A22 SLC25A23 SLC25A27 SLC25A28 SLC25A29 SLC26A2 SLC27A2 SLC27A6 SLC29A1 SLC29A2 SLC29A3 SLC2A11 SLC2A14 SLC2A3 SLC2A5 SLC2A9 SLC35C1 SLC35F3 SLC37A1 SLC39A13 SLC41A2 SLC43A2 SLC43A3 SLC44A2 SLC44A5 SLC46A3 SLC47A2 SLC4A11 SLC4A3 SLC52A2 SLC67A1 SLC6A9 SLC7A11 SLC7A2 SLC7A6 SLC7A8 SLC9A7 SLCO2A1 SLCO3A1 SLCO4A1 SLFN12 SLFN13 SLFN5 SLITRK6 SLPI SLURP2 SMAD6 SMAD7 SMAD9 SMAGP SMARCD3 SMC1A SMC2 SMC4 SMIM14 SMIM29 SMOC1 SMOX SMPD1 SMS SMTN SMTNL1 SMURF2 SNAI1 SNAI2 SNCA SNCAIP SNCG SNN SNTB2 SNX10 SOCS1 SOCS2 SOCS3 SORBS2 SORT1 SOWAHC SOX4 SOX7 SP100 SP110 SP140 SP140L SPAG1 SPAG5 SPARC SPC24 SPC25 SPDL1 SPHK1 SPINK6 SPOCD1 SPOCK1 SPRED1 SPRED2 SPRED3 SPRR1A SPRR1B SPRR2A SPRR2D SPRR2E SPRR2G SPRR3 SPRY1 SPRY4 SPSB1 SPTLC3 SPX SQLE SQOR SQSTM1 SRD5A3 SRGAP3 SRGN SRPX SRPX2 SRRM2 SRSF7 SSBP2 SSR3 ST6GAL1 STAC2 STAMBPL1 STARD10 STARD4 STARD5 STAT1 STAT2 STAT3 STAT4 STC1 STC2 STEAP1 STEAP2 STEAP4 STIL STING1 STK10 STK17A STK39 STMN1 STMN3 STOM STON2 STRA6 STRIP2 STX11 STX1A STXBP1 SULF2 SULT1A4 SULT1E1 SULT2B1 SUSD2 SUSD4 SUV39H1 SUV39H2 SVIL SYBU SYDE1 SYN3 SYNC SYNJ2 SYNM SYNPO SYT12 SYTL1 TACC2 TACC3 TACSTD2 TAF13 TAF1A TAGLN TAGLN2 TAGLN3 TAP1 TAP2 TAPBP TAPBPL TBC1D16 TBC1D2 TBC1D30 TBC1D8 TBL1X TCAF2 TCEA2 TCEAL3 TCF19 TCOF1 TCP11L1 TDRD9 TEAD4 TEDC1 TEDC2 TENM4 TENT5A TENT5B TESK2 TEX30 TFAP4 TFCP2L1 TFEB TFPI2 TFRC TG TGFA TGFB1I1 TGFB2 TGFBI TGFBR1 TGFBR2 TGFBR3 TGM1 TGM2 THBS3 THEM5 THEM6 THEMIS2 THSD4 TIAM1 TICRR TIMELESS TIMP1 TIMP2 TIMP3 TINAGL1 TIPIN TJP3 TK1 TLL1 TLR3 TM4SF1 TM4SF19 TMC4 TMC6 TMCC2 TMCC3 TMED7-TICAM2 TMED9 TMEM125 TMEM129 TMEM132A TMEM139 TMEM140 TMEM156 TMEM171 TMEM176B TMEM255B TMEM265 TMEM40 TMEM54 TMEM91 TMEM92 TMEM97 TMEM98 TMPO TMPRSS11E TMPRSS3 TMPRSS4 TMSB4X TMT1A TNC TNFAIP1 TNFAIP2 TNFAIP3 TNFRSF11B TNFRSF12A TNFRSF1B TNFRSF21 TNFRSF6B TNFSF10 TNFSF11 TNFSF13 TNFSF13B TNFSF14 TNIK TNNI2 TNS1 TOE1 TOM1 TOMM34 TONSL TOP1 TOP2A TOR4A TP53 TP53I11 TP53I3 TP53INP1 TP53INP2 TP63 TP73 TPD52L1 TPM1 TPM3 TPM4 TPRN TPST1 TPX2 TRA2B TRABD2A TRAF3IP3 TRAFD1 TRAIP TRANK1 TREM1 TRIB2 TRIB3 TRIM15 TRIM16 TRIM21 TRIM22 TRIM25 TRIM29 TRIM35 TRIM40 TRIM56 TRIM69 TRIML2 TRIO TRIP13 TRMT6 TRMT9B TRNP1 TROAP TRPM2 TSC22D2 TSC22D3 TSPAN13 TSPAN15 TSPAN18 TSPAN5 TSPAN9 TSPYL2 TTC39B TTK TTLL1 TUBA1A TUBA1B TUBA1C TUBA4A TUBB TUBB2A TUBB2B TUBB3 TUBB4B TUBE1 TUBG1 TUFT1 TUT7 TWIST1 TXNIP TXNRD1 TYMP TYMS TYRO3 TYSND1 UACA UBA6 UBA7 UBASH3B UBD UBE2C UBE2H UBE2L6 UBE2S UBE2T UBL3 UBTD1 UCN2 UGCG UGT1A6 UHRF1 ULBP2 ULK1 UNC13D UNC5B UPK3BL1 UPP1 USP1 USP18 USP43 USP54 UST UTRN VAMP5 VARS2 VASN VAT1 VAV3 VCAN VEGFA VEGFC VGF VGLL3 VIM VIPR1 VPS9D1 VRK1 VSIR VSNL1 VSTM2L VWA3B WARS1 WBP1L WDHD1 WDR25 WDR62 WDR76 WIPI1 WNT3 WNT5A WNT7A WNT9A WRAP53 WTIP XAF1 XDH XRCC2 XRCC3 XRN1 YIPF5 YPEL3 YPEL5 YWHAH ZBED2 ZBED3 ZBP1 ZBTB22 ZBTB43 ZBTB7B ZC3H12A ZEB1 ZEB2 ZFP36L1 ZFP57 ZGRF1 ZMIZ1 ZMYND15 ZNF114 ZNF185 ZNF267 ZNF33B ZNF358 ZNF365 ZNF367 ZNF395 ZNF467 ZNF519 ZNF580 ZNF581 ZNF750 ZNFX1 ZSCAN31 ZWILCH ZWINT
